Paper: PMC12507551
Gene lists read by software from the paper's tables and supplementary files (Rummagene). Names were converted to human gene symbols, whatever the organism studied; row order is not kept.

Column: Table_1.DOCX-0-Gene
Genes (9): IRS1, IRS4, IGF2, TP53, G6PD, IGF1, MLX, LPL, IGF1R
